Gene lists read by software from the paper's tables and supplementary files (Rummagene). Names were converted to human gene symbols, whatever the organism studied; row order is not kept.

Genes (22): ABI3BP ACVR1C AQP6 COPZ2 CYP21A2 DEPTOR DPP9 EGLN3 F8 FCGR2A GRK1 ICA1L KCNC1 KIF26A KRTAP5-3 NUDT10 PIGK RBPMS SCNN1A TAS2R20 UGT2B15 WDR7
Column: CAM4-11-555-s004.docx-0-Table_S1_mRNAs_suppressed_by_miR-155_transfected_into_in_BJAB_cells_3
Caption: Transfection of miR‐155 into BJAB cells identified 22 suppressed transcripts (Table **S1**)  Table S1  Click here for additional data file

Paper: PMC8817081
